Paper: PMC12321142
Source: Rummagene, which extracts columns of genes from supplementary tables. Genes are given as human symbols even where the study used another organism, and not in the table's order.

Column: pbio.3002654.s007.xlsx-Figure_6G-List_of_BMP_Pathway_related_genes_selected_from_the_significant_DEGs_Figure_6B
Genes (38): AKTIP, BAMBI, BMP1, BMP10, BMP15, BMP2, BMP3, BMP4, BMP5, BMP6, BMP7, BMPER, BMPR2, CHRD, CHRDL1, CHRDL2, CRIM1, DAND5, GREM1, GREM2, ID1, ID2, ID3, ID4, MSX1, MSX2, NBL1, NOG, RGMA, SMAD1, SMAD4, SMAD5, SMAD6, SMAD7, SMAD9, SMURF1, SMURF2, TWSG1
